Gene lists read by software from the paper's tables and supplementary files (Rummagene). Names were converted to human gene symbols, whatever the organism studied; row order is not kept.

Genes (6): HAL, HSPA8, VIM, PLEC, H4C2, NPM1
Column: 40360_2018_Article_199.nxml--Unnamed_0
Caption: used to examine the regulation of protein expression by APD treatments in C6 and B**3**  Immunofluorescent staining revealed alterations in protein expression in APD-treated C6 and B35 cellsHALHIST1H4BHSPA8NLCNPM1PLECVIM

Paper: PMC5842604
